Paper: PMC3150505
Gene lists read by software from the paper's tables and supplementary files (Rummagene). Names were converted to human gene symbols, whatever the organism studied; row order is not kept.

Column: v1.xml-Table_1-Mammalian
Genes (29): MED24, MED18, MED16, MED30, MED29, MED19, MED14, MED23, MED8, MED28, MED15, MED27, MED13, MED21, MED11, MED20, MED26, MED4, MED1, CDK8, MED6, MED25, MED7, MED31, MED17, MED9, MED10, MED12, MED22

Column: v1.xml-Table_1-A_thaliana
Genes (20): MED23, MED13, MED11, MED4, MED7, MED8, MED17, MED20, MED18, MED16, MED27, MED22, MED6, MED31, MED28, MED10, MED19, MED15, MED21, MED9
